Paper: PMC11394300
Source: Rummagene, which extracts columns of genes from supplementary tables. Genes are given as human symbols even where the study used another organism, and not in the table's order.

Column: cells-13-01444.nxml-Table_1-Gene
Genes (9): BAX BCL2 CD274 FOXO3 GAPDH IFI27 MMP2 MMP9 PAK4
